Paper: PMC4384352
Gene lists read by software from the paper's tables and supplementary files (Rummagene). Names were converted to human gene symbols, whatever the organism studied; row order is not kept.

Column: 13058_2014_Article_461.nxml--Deubiquitinase
Caption: A list of USPs overexpressed in breast cancer is provided in Table **1**  Ubiquitin-specific proteases overexpressed in breast cancerUSP9XUSP15USP32USP9y, USP10, USP25USP4USP11
Genes (5): USP32, USP11, USP15, USP9X, USP4
